Source: Rummagene, which extracts columns of genes from supplementary tables. Genes are given as human symbols even where the study used another organism, and not in the table's order.

Genes (13): AURKB, BLM, BRCA2, BUB1B, E2F8, GPRIN1, GTSE1, HMMR, ICAM3, KIF20A, LRRC8E, MYCL, TMT1B
Column: diagnostics-12-00470.nxml--Gene_Symbol_Description
Caption: gene IDs, chromosome locations, transcripts numbers, gene types, and protein functions are shown in **Table 2**  Functional characterization of the 13 DEGsENSG00000197299ENSG00000178999ENSG00000171017ENSG00000170439ENSG00000169258ENSG00000156970ENSG00000139618ENSG00000129173ENSG00000116990ENSG00000112984ENSG00000076663ENSG00000075218ENSG00000072571

Genes (12): AURKB, BLM, BRCA2, BUB1B, E2F8, GPRIN1, GTSE1, HMMR, KIF20A, LRRC8E, MYCL, TMT1B
Column: diagnostics-12-00470.nxml--Ensemble_ID

Paper: PMC8871464
